Gene lists read by software from the paper's tables and supplementary files (Rummagene). Names were converted to human gene symbols, whatever the organism studied; row order is not kept.

Genes (6): BLOC1S3 CALR LTA LTF POMT1 RGN
Column: entropy-27-01038.nxml-Table_1-Brain_Regions

Paper: PMC12563511
